Paper: PMC8440839
Source: Rummagene, which extracts columns of genes from supplementary tables. Genes are given as human symbols even where the study used another organism, and not in the table's order.

Column: Data_Sheet_1.DOCX-0-Gene_Name
Caption: based on the 2–ΔΔCt method. The sequences of the qRT–PCR primers are listed in **Supplementary Table 1**  Click here for additional data file
Genes (5): ARHGEF38, PRSS21, GOLM1, NETO2, SAPCD2
